Paper: PMC3080870
Source: Rummagene, which extracts columns of genes from supplementary tables. Genes are given as human symbols even where the study used another organism, and not in the table's order.

Column: pone.0018196.s007.doc-0-Gene_symbol
Caption: 219 genes were identified as up-regulated genes in the biopsy and surgical samples, respectively (**Table S1**)  219 up-regulated genes in 66 surgically resected esophageal tumors.(DOC)  Click here for additional data file
Genes (185): ACTA2 ACTG2 ADM AEBP1 ALOX5AP APOC1 APOE AZIN1 BIRC3 C1QB C1R C1S CALD1 CBLB CCL11 CCL18 CCL2 CCL3 CCL5 CCN1 CCN2 CD163 CD200 CD53 CD74 CDH11 CFH CFLAR COL10A1 COL11A1 COL15A1 COL1A2 COL3A1 COL4A1 COL5A2 COL6A1 COL6A3 COPS8 CREM CTSK CXCL2 CXCL8 CXCL9 CXCR4 DAB2 DDIT4 DENND5A DEPP1 DPYSL3 DUSP1 DYNC1LI2 ENPP2 ETS2 F13A1 FAP FBLN2 FBN1 FCER1G FCGR3A FCGRT FERMT2 FGL2 FHL1 FHL2 FILIP1L FN1 FTO G0S2 GADD45A GADD45B GAS1 GBP1 GBP2 GEM GLRX GLUD2 GTF2B H2BC21 HIPK1 HLA-DPA1 HLA-DPB1 HLA-DQA1 HLA-DQB1 HSP90B1 HSPA1A HSPA6 HTRA1 IFFO1 IFI30 IFI44L IGFBP4 IGFBP5 IGFBP7 IL7R INSIG1 ITGA5 ITGAV JCHAIN KCTD12 KLF9 LAMB1 LAPTM5 LCP1 LGALS1 LGMN LHFPL2 LIPA LITAF LRIG1 LTBP1 LUM LYZ MAGED2 MICAL2 MLH1 MMP9 MXRA5 MYH11 MYL9 MYLK NAMPT NFATC2IP NID1 NNMT NR2F2 NREP PALLD PDGFRB PDLIM3 PECAM1 PMP22 POSTN PRSS23 PTPRC QKI RABGGTB RARRES2 RBMS1 RFTN1 RGS1 RGS16 RGS19 RGS2 RNASE1 RUNX1 SCFD1 SEC14L1 SERPINE1 SERPINF1 SERPING1 SERPINH1 SFPQ SH3BP5 SIK1 SLC16A3 SLC2A3 SLC39A14 SP100 SPARC SPARCL1 SPP1 SPRY1 SRGN STAT1 SULF1 TAGLN TGFBR2 TGM2 THBS2 TIMP1 TLR2 TNC TNFRSF1B TPM1 TPM2 TSC22D3 TYROBP VAMP7 VCAN VIM WSB1 ZCCHC24 ZFP36 ZFP36L2 ZNF217
